Paper: PMC9639662
Source: Rummagene, which extracts columns of genes from supplementary tables. Genes are given as human symbols even where the study used another organism, and not in the table's order.

Column: Table4.XLS-Sheet1-Table_S2_The_list_of_m7G-related_genes
Caption: Click here for additional data file
Genes (145): AGO2, AKT1, APAF1, ATF5, BLMH, BUD23, CCNB1, CCNH, CD2BP2, CDK1, CDK7, CMTR1, CMTR2, CS, CYFIP1, CYFIP2, DCP2, DCPS, DDX20, DXO, EDC3, EIF1, EIF2S2, EIF2S3, EIF3C, EIF3D, EIF4A1, EIF4A2, EIF4E, EIF4E1B, EIF4E2, EIF4E3, EIF4EBP1, EIF4G1, EIF4G3, EPAS1, ERCC2, ERCC3, FTO, GEMIN4, GEMIN5, GTF2F1, GTF2F2, GTF2H1, GTF2H2, GTF2H3, GTF2H4, GTF2H5, IFI27, IFIT5, ILF2, IPO8, JUN, JUND, KPNA4, KPNB1, LARP1, LENG8, LSM1, LSM2, METTL1, METTL14, METTL3, MKNK1, MKNK2, MNAT1, MTOR, MYC, NCBP1, NCBP2, NCBP2L, NCBP3, NR4A1, NT5C2, NT5C3A, NT5C3B, NUDT1, NUDT10, NUDT11, NUDT12, NUDT16, NUDT16L1, NUDT3, NUDT4, NUDT4B, NUDT5, NUDT7, NXF1, PABPC1, PARN, PCIF1, PHAX, PIK3CA, PIWIL2, PML, PNP, POLR2A, POLR2B, POLR2C, POLR2D, POLR2E, POLR2F, POLR2G, POLR2H, POLR2I, POLR2J, POLR2K, POLR2L, PRKAB1, PRKCB, PRPF8, PSMC4, RACK1, RAMAC, RAN, RBM8A, RIGI, RNGTT, RNMT, RNPS1, RPL13A, RPS12, RPS6, RPS6KA1, RPS6KA3, RPS6KB1, SNRNP70, SNRPC, SNUPN, SRRM1, SRRT, SRSF1, SUPT5H, TGS1, TNPO1, TSC1, UPF2, UPF3B, WDR31, WDR4, WTAP, XPO1, YTHDF2, YTHDF3, ZNF784
